Gene lists read by software from the paper's tables and supplementary files (Rummagene). Names were converted to human gene symbols, whatever the organism studied; row order is not kept.

Genes (1425): AARSD1 ABHD14B ABL1 ACAA1 ACAN ACE2 ACOX1 ACP5 ACP6 ACTA2 ACTN4 ACVRL1 ACY1 ADA ADA2 ADAM15 ADAM22 ADAM23 ADAM8 ADAMTS13 ADAMTS15 ADAMTS16 ADAMTS8 ADCYAP1R1 ADGRB3 ADGRE2 ADGRE5 ADGRG1 ADGRG2 ADH4 ADM AFP AGER AGR2 AGR3 AGRN AGRP AGXT AHCY AHSP AIF1 AIFM1 AK1 AKR1B1 AKR1C4 AKT1S1 AKT3 ALCAM ALDH1A1 ALDH3A1 ALPP AMBN AMBP AMFR AMIGO2 AMN AMY2A AMY2B ANG ANGPT1 ANGPT2 ANGPTL1 ANGPTL2 ANGPTL3 ANGPTL4 ANKRD54 ANPEP ANXA10 ANXA11 ANXA3 ANXA4 ANXA5 AOC1 AOC3 APBB1IP APEX1 APLP1 APOH APOM APP APRT AREG ARHGAP1 ARHGAP25 ARHGEF12 ARID4B ARNT ARSA ARSB ART3 ARTN ASAH2 ASGR1 ATF2 ATG4A ATOX1 ATP5IF1 ATP5PO ATP6AP2 ATP6V1D ATP6V1F ATXN10 AXIN1 AXL AZU1 B4GALT1 B4GAT1 BACH1 BAG3 BAG6 BAIAP2 BAMBI BANK1 BAX BCAM BCAN BCR BGN BIN2 BIRC2 BLMH BLVRB BMP4 BOC BPIFB1 BRK1 BSG BST1 BST2 BTC BTN2A1 BTN3A2 C19orf12 C1QA C1QTNF1 C2 C2CD2L C4BPB CA1 CA11 CA12 CA13 CA14 CA2 CA3 CA4 CA5A CA6 CA9 CALB1 CALB2 CALCA CALCOCO1 CAMKK1 CANT1 CAPG CARHSP1 CASP1 CASP10 CASP2 CASP3 CASP8 CBLIF CBLN4 CC2D1A CCDC80 CCL11 CCL13 CCL14 CCL15 CCL16 CCL17 CCL18 CCL19 CCL2 CCL20 CCL21 CCL22 CCL23 CCL24 CCL25 CCL26 CCL27 CCL28 CCL3 CCL4 CCL5 CCL7 CCL8 CCN1 CCN2 CCN3 CCN4 CCN5 CCS CCT5 CD109 CD14 CD160 CD163 CD164 CD177 CD1C CD200 CD200R1 CD207 CD209 CD22 CD244 CD27 CD274 CD276 CD28 CD2AP CD300C CD300E CD300LF CD300LG CD302 CD33 CD34 CD38 CD4 CD40 CD40LG CD46 CD48 CD5 CD55 CD58 CD59 CD6 CD63 CD69 CD70 CD74 CD79B CD83 CD84 CD8A CD93 CD99 CD99L2 CDC27 CDC37 CDCP1 CDH1 CDH15 CDH17 CDH2 CDH3 CDH5 CDH6 CDHR2 CDHR5 CDKN1A CDKN2D CDNF CDON CDSN CEACAM1 CEACAM21 CEACAM3 CEACAM5 CEACAM8 CEBPB CELA3A CEP164 CEP20 CEP43 CEP85 CERT1 CES1 CES2 CES3 CETN2 CFC1 CGREF1 CHAC2 CHEK2 CHGB CHI3L1 CHL1 CHMP1A CHRDL1 CHRDL2 CIAPIN1 CKAP4 CLC CLEC10A CLEC11A CLEC14A CLEC1A CLEC1B CLEC4A CLEC4C CLEC4D CLEC4G CLEC5A CLEC6A CLEC7A CLIP2 CLMP CLPP CLPS CLSPN CLSTN2 CLTA CLUL1 CNDP1 CNPY2 CNPY4 CNST CNTN1 CNTN2 CNTN3 CNTN4 CNTN5 CNTNAP2 COL18A1 COL1A1 COL4A1 COL6A3 COL9A1 COLEC12 COMP COMT COPE CORO1A COX5B CPA1 CPA2 CPB1 CPE CPM CPPED1 CPVL CPXM1 CR2 CRACR2A CRADD CREG1 CRELD2 CRH CRHBP CRHR1 CRIM1 CRIP2 CRISP2 CRKL CRLF1 CRNN CRTAC1 CRTAM CRX CSF1 CSF2RA CSF3 CST3 CST5 CST6 CST7 CSTB CTRB1 CTRC CTSB CTSC CTSD CTSF CTSH CTSL CTSO CTSS CTSV CTSZ CX3CL1 CXADR CXCL1 CXCL10 CXCL11 CXCL12 CXCL13 CXCL14 CXCL16 CXCL17 CXCL3 CXCL5 CXCL6 CXCL8 CXCL9 DAB2 DAG1 DAPP1 DARS1 DBI DBNL DCBLD2 DCN DCTN1 DCTN2 DCTN6 DCTPP1 DCXR DDAH1 DDC DDR1 DECR1 DFFA DGKZ DIABLO DKK1 DKK3 DKK4 DKKL1 DLK1 DLL1 DNAJA2 DNAJB1 DNAJB8 DNER DNMBP DNPH1 DOK2 DPEP1 DPEP2 DPP10 DPP4 DPP6 DPP7 DPT DPY30 DRAXIN DRG2 DSC2 DSG2 DSG3 DSG4 DTX3 DUOX2 DUSP3 EBAG9 ECE1 EDA2R EDAR EDIL3 EFEMP1 EFNA4 EGF EGFL7 EGFR EGLN1 EIF4B EIF4EBP1 EIF4G1 EIF5A ELOA ENAH ENG ENO1 ENO2 ENPP2 ENPP5 ENPP7 ENTPD2 ENTPD5 ENTPD6 EPCAM EPHA1 EPHA10 EPHA2 EPHB4 EPHB6 EPO EPS8L2 ERBB2 ERBB3 ERBB4 ERBIN EREG ERP44 ESAM ESM1 EZR F11R F2R F3 F7 F9 FABP1 FABP2 FABP4 FABP5 FABP6 FABP9 FADD FAM3B FAM3C FAP FAS FASLG FBP1 FCAR FCER2 FCGR2A FCGR2B FCGR3B FCN2 FCRL1 FCRL2 FCRL3 FCRL5 FCRL6 FCRLB FEN1 FES FETUB FGF19 FGF2 FGF21 FGF23 FGF5 FGFBP1 FGFR2 FGR FHIT FIS1 FKBP1B FKBP4 FKBP5 FKBP7 FLRT2 FLT1 FLT3 FLT3LG FLT4 FMNL1 FMR1 FOLR1 FOLR2 FOSB FOXO1 FOXO3 FRZB FST FSTL3 FUCA1 FURIN FUS FUT8 FXN FXYD5 FYB1 GAL GALNT10 GALNT2 GALNT3 GALNT7 GAS6 GBP2 GBP4 GCG GCNT1 GDF15 GDF2 GDNF GFAP GFER GFOD2 GFRA1 GFRA2 GFRA3 GGA1 GGH GGT1 GGT5 GH1 GH2 GHRHR GHRL GKN1 GLB1 GLO1 GLOD4 GLRX GLT8D2 GMPR GNE GNLY GOLM2 GOPC GP1BA GP2 GP6 GPA33 GPC1 GPC5 GPKOW GPNMB GPR37 GRAP2 GRK5 GRN GRPEL1 GSAP GSTA1 GSTA3 GSTP1 GUCA2A GUSB GYS1 GZMA GZMB GZMH HAGH HAO1 HARS1 HAVCR1 HAVCR2 HBEGF HBQ1 HCLS1 HDGF HEBP1 HEXIM1 HGF HGS HK2 HLA-DRA HLA-E HMBS HMOX1 HMOX2 HNMT HNRNPK HPCAL1 HPGDS HS3ST3B1 HS6ST1 HSD11B1 HSP90B1 HSPA1A HSPB1 HSPB6 HSPG2 HTRA2 HYAL1 HYOU1 ICA1 ICAM1 ICAM2 ICAM3 ICAM4 ICAM5 ICOSLG IDI2 IDS IDUA IFNG IFNGR1 IFNL1 IFNLR1 IGF1R IGF2R IGFBP1 IGFBP2 IGFBP3 IGFBP4 IGFBP6 IGFBP7 IGFBPL1 IGSF3 IGSF8 IKBKG IKZF2 IL10 IL10RA IL10RB IL11 IL12B IL12RB1 IL13 IL13RA1 IL15 IL15RA IL16 IL17A IL17C IL17D IL17F IL17RA IL17RB IL18 IL18BP IL18R1 IL18RAP IL19 IL1A IL1B IL1R1 IL1R2 IL1RAP IL1RN IL2 IL20 IL20RA IL22RA1 IL24 IL2RA IL2RB IL32 IL33 IL33R IL34 IL36R IL3RA IL4R IL5 IL5RA IL6 IL6R IL6ST IL7 IL7R ILKAP IMPA1 ING1 INHBC INPP1 INPPL1 IPCEF1 IQGAP2 IRAG2 IRAK1 IRAK4 ISLR2 ISM1 ITGA11 ITGA5 ITGA6 ITGAM ITGAV ITGB1 ITGB1BP1 ITGB1BP2 ITGB2 ITGB5 ITGB6 ITGB7 ITIH3 ITM2A IVD JAM2 JCHAIN JUN KAZALD1 KCNIP4 KDR KEL KIFBP KIR2DL3 KIR3DL1 KIRREL2 KIT KITLG KLB KLK1 KLK10 KLK11 KLK13 KLK14 KLK4 KLK6 KLK8 KLRB1 KLRD1 KRT14 KRT18 KRT19 KRT5 KYAT1 KYNU L1CAM LACTB2 LAG3 LAIR1 LAIR2 LAMA4 LAMP2 LAMP3 LAP3 LAT LAT2 LAYN LBP LBR LCN2 LDLR LEFTY2 LEP LEPR LGALS1 LGALS3 LGALS4 LGALS8 LGALS9 LGMN LHB LHPP LIF LIFR LILRA2 LILRA5 LILRB1 LILRB2 LILRB4 LILRB5 LPCAT2 LPL LPO LRIG1 LRP1 LRP11 LRPAP1 LRRC25 LRRN1 LSM1 LSP1 LTA LTA4H LTBP2 LTBP3 LTBR LTO1 LXN LY6D LY75 LY9 LY96 LYAR LYN LYPD1 LYPD3 LYPD8 MAD1L1 MAEA MAGED1 MANF MANSC1 MAP2K6 MAP3K5 MAP4K5 MAPK9 MAPT MARCO MASP1 MATN2 MATN3 MAVS MAX MB MCAM MCFD2 MDGA1 MDK MED18 MEGF10 MEGF9 MEP1B MEPE MERTK MESD MET METAP1 METAP1D METAP2 MFAP3 MFAP5 MFGE8 MGMT MIA MIF MILR1 MITD1 MLN MME MMP1 MMP10 MMP12 MMP13 MMP3 MMP8 MMP9 MNDA MOG MPHOSPH8 MPIG6B MPO MRPL46 MSLN MSMB MSR1 MSRA MSTN MTPN MUC13 MUC16 MVK MYO9B MYOC MZB1 MZT1 NAAA NADK NAMPT NBL1 NBN NCAM1 NCAM2 NCAN NCF2 NCK2 NCLN NCR1 NCS1 NDRG1 NDUFS6 NECTIN2 NECTIN4 NEFL NELL1 NELL2 NFASC NFATC1 NFATC3 NFKBIE NGF NID1 NID2 NINJ1 NME3 NMNAT1 NOMO1 NOS1 NOS3 NOTCH1 NOTCH3 NPDC1 NPM1 NPPB NPPC NPTN NPTX1 NPTXR NPY NRCAM NRP1 NRP2 NRTN NSFL1C NT5E NTF3 NTF4 NTRK2 NTRK3 NUB1 NUCB2 NUDC NUDT2 NUDT5 NXPH1 OBP2B ODAM OGFR OGN OLR1 OMD OMG OPTC OSCAR OSM OSMR OXT P4HB PADI2 PADI4 PAEP PAG1 PAK4 PAM PAMR1 PAPPA PARK7 PARP1 PBLD PCDH1 PCDH17 PCOLCE PCSK9 PDCD1 PDCD1LG2 PDCD5 PDCD6 PDGFA PDGFB PDGFC PDGFRA PDGFRB PDLIM7 PDP1 PEAR1 PEBP1 PECAM1 PFDN2 PFKFB2 PGF PHOSPHO1 PI3 PIGR PIK3AP1 PIK3IP1 PILRA PILRB PKLR PLA2G10 PLA2G15 PLA2G1B PLA2G2A PLA2G4A PLA2G7 PLAT PLAU PLAUR PLIN1 PLIN3 PLPBP PLTP PLXDC1 PLXNA4 PLXNB2 PLXNB3 PMVK PNPT1 PODXL PODXL2 POLR2F PON2 PON3 PPCDC PPIB PPM1A PPME1 PPP1R12A PPP1R2 PPP1R9B PPP3R1 PPY PQBP1 PRCP PRDX1 PRDX3 PRDX5 PRDX6 PREB PRELP PRKAB1 PRKAR1A PRKCQ PRKRA PRL PROC PROK1 PRSS2 PRSS27 PRSS8 PRTFDC1 PRTG PRTN3 PSIP1 PSMA1 PSMD9 PSME1 PSME2 PSMG3 PSPN PSRC1 PTEN PTGDS PTH1R PTK7 PTN PTPN1 PTPN6 PTPRF PTPRM PTPRN2 PTPRS PTS PTX3 PVALB PVR PXN QDPR QPCT RAB37 RAB6A RAB6B RABEPK RABGAP1L RAD23B RANGAP1 RARRES1 RARRES2 RASA1 RASSF2 RBKS RBP2 RBP5 RCOR1 REG1A REG1B REG3A REG4 RELT REN RET RETN RGMA RGMB RGS8 RHOC RIGI RILP RNASE3 RNASET2 RNF41 ROBO1 ROBO2 ROR1 RP2 RRM2 RRM2B RSPO1 RSPO3 RTBDN RTN4R RUVBL1 RWDD1 S100A11 S100A12 S100A16 S100A4 S100P SAMD9L SCAMP3 SCARA5 SCARB1 SCARB2 SCARF1 SCARF2 SCG2 SCG3 SCGB1A1 SCGB3A2 SCGN SCLY SCP2 SCRN1 SDC1 SDC4 SELE SELP SELPLG SEMA3F SEMA4C SEMA4D SEMA7A SEPTIN9 SERPINA11 SERPINA9 SERPINB1 SERPINB6 SERPINB8 SERPINB9 SERPINE1 SESTD1 SETMAR SEZ6L SEZ6L2 SF3B4 SFRP1 SFTPA1 SFTPA2 SFTPD SH2B3 SH2D1A SHMT1 SIAE SIGLEC1 SIGLEC10 SIGLEC15 SIGLEC6 SIGLEC7 SIGLEC9 SIRPA SIRPB1 SIRT2 SIRT5 SIT1 SKAP1 SKAP2 SLAMF1 SLAMF6 SLAMF7 SLAMF8 SLC16A1 SLC27A4 SLC39A14 SLC39A5 SLIT2 SLITRK2 SLITRK6 SMAD1 SMAD5 SMARCA2 SMOC1 SMOC2 SMPD1 SMPDL3A SNAP23 SNAP29 SNCG SNX9 SOD1 SOD2 SORCS2 SORD SORT1 SOST SPARC SPARCL1 SPINK1 SPINK4 SPINK5 SPINK6 SPINT1 SPINT2 SPOCK1 SPON1 SPON2 SPP1 SPRY2 SRC SRP14 SRPK2 SSB SSC4D SSC5D ST3GAL1 ST6GAL1 STAMBP STAT5B STC1 STC2 STIP1 STK11 STK24 STK4 STX16 STX4 STX6 STX8 STXBP3 SUGT1 SULT1A1 SULT2A1 SUMF2 SUSD1 SUSD2 TACC3 TACSTD2 TAFA5 TANK TARBP2 TBC1D17 TBC1D23 TBC1D5 TBCB TBCC TBL1X TCL1A TCL1B TCN2 TDRKH TEK TFF1 TFF2 TFF3 TFPI TFPI2 TFRC TGFA TGFB1 TGFBI TGFBR2 TGFBR3 TGM2 THBD THBS2 THBS4 THOP1 THPO THY1 TIA1 TIE1 TIGAR TIMD4 TIMP1 TIMP3 TIMP4 TINAGL1 TJAP1 TLR3 TMPRSS15 TMPRSS5 TMSB10 TNC TNF TNFAIP8 TNFRSF10A TNFRSF10B TNFRSF10C TNFRSF11A TNFRSF11B TNFRSF12A TNFRSF13B TNFRSF13C TNFRSF14 TNFRSF19 TNFRSF1A TNFRSF1B TNFRSF21 TNFRSF4 TNFRSF6B TNFRSF8 TNFRSF9 TNFSF10 TNFSF11 TNFSF12 TNFSF13 TNFSF13B TNFSF14 TNNI3 TNR TNXB TP53 TP53INP1 TPMT TPP1 TPPP3 TPSAB1 TPT1 TRAF2 TREM2 TREML2 TRIAP1 TRIM21 TRIM5 TSHB TSLP TSPAN1 TST TXLNA TXNDC15 TXNDC5 TXNRD1 TYMP TYRO3 UBAC1 ULBP2 UMOD USO1 USP8 UXS1 VAMP5 VASH1 VASN VAT1 VCAM1 VCAN VEGFA VEGFC VEGFD VIM VMO1 VNN2 VPS37A VPS53 VSIG4 VSIR VSTM1 VSTM2L VTA1 VTCN1 VWA1 VWC2 VWF WARS1 WAS WASF1 WASF3 WFDC12 WFDC2 WFIKKN1 WFIKKN2 WIF1 WNT9A WWP2 XCL1 XG XPNPEP2 XRCC4 YES1 YTHDF3 ZBTB16 ZBTB17
Column: ALZ-21-e14601-s001.xlsx-supplemental_table_S1-Table_S1_List_of_proteins_assayed_using_the_Olink_Explore_1536_platform

Genes (342): ABL1 ACAN ACP6 ACTA2 ACVRL1 ACY1 ADA2 ADGRB3 ADGRG1 ADH4 ADM AGR2 AGRN ALCAM AMBP AMY2A AMY2B ANGPTL1 ANGPTL4 ANXA10 ANXA5 AREG B4GALT1 BCAM BRK1 BSG BTN2A1 CA3 CA9 CALB1 CALCOCO1 CAPG CBLN4 CCDC80 CCL11 CCL23 CCL25 CCL27 CCL28 CCN3 CCN5 CD14 CD1C CD200 CD22 CD27 CD276 CD300E CD300LF CD300LG CD302 CD40 CD46 CD55 CD59 CD74 CD79B CDC27 CDCP1 CDH1 CDHR5 CDNF CDON CDSN CES1 CGREF1 CHGB CHI3L1 CHL1 CHRDL1 CKAP4 CLC CLEC1A CLEC4A CLMP CLPS CLSTN2 CNDP1 CNTN5 COL18A1 COL6A3 COLEC12 CR2 CRACR2A CREG1 CRH CRIM1 CRTAC1 CSF1 CST3 CSTB CTSB CTSL CX3CL1 CXCL9 DCBLD2 DCN DCXR DKK3 DKK4 DLK1 DLL1 DNMBP DPP4 DPT DSC2 DSG2 DTX3 EDA2R EDIL3 EFEMP1 EFNA4 EGFR EPHA2 EPHB4 EPHB6 ERBB2 ESAM F11R F2R FABP1 FABP9 FAM3C FAP FCN2 FCRL1 FCRL3 FETUB FGF23 FGF5 FKBP4 FLT1 FOLR1 FSTL3 GDF15 GFAP GFRA1 GFRA2 GFRA3 GSTA1 GSTA3 GUCA2A GUSB HAO1 HAVCR1 HAVCR2 HK2 HPGDS HSPB6 HSPG2 HYOU1 ICAM2 IFNGR1 IGF1R IGFBP1 IGFBP2 IGFBP3 IGFBP4 IGFBP6 IGFBP7 IGFBPL1 IGSF8 IL10RB IL12RB1 IL17C IL17D IL18BP IL1R1 IL1R2 IL4R IL5RA IL6 IL6ST IQGAP2 ITGA11 ITGAM ITGB2 ITIH3 ITM2A JAM2 JCHAIN JUN KIT KLK11 KLK4 KRT19 LAIR1 LAMP2 LAYN LCN2 LEFTY2 LGALS3 LGALS4 LIFR LRP1 LRP11 LRRN1 LTBP2 LTBR LY6D MAD1L1 MANSC1 MAP3K5 MB MCAM MCFD2 MDK MEGF9 MEP1B MERTK MFAP5 MLN MMP12 MMP3 MOG MSLN MSR1 MSTN MUC13 NBL1 NCAM1 NCR1 NCS1 NECTIN2 NECTIN4 NEFL NOS1 NOTCH3 NPDC1 NPPB NPTXR NUCB2 NXPH1 OGN OPTC PADI2 PAM PBLD PDCD1LG2 PDGFRA PGF PHOSPHO1 PI3 PIK3IP1 PLA2G10 PLA2G1B PLTP PODXL2 PPY PQBP1 PRELP PRL PRSS2 PTGDS PTK7 PTN PTPRN2 PTX3 REG1A REG1B REG3A REG4 RET RETN ROR1 RSPO1 RSPO3 RTBDN S100A12 S100P SCAMP3 SCARB2 SCARF1 SCARF2 SCG2 SCG3 SCGB1A1 SCGB3A2 SCGN SCLY SDC1 SERPINA11 SEZ6L SFRP1 SIRPA SIRPB1 SLC16A1 SLC39A14 SLITRK6 SMOC1 SMOC2 SNCG SORCS2 SORD SPARCL1 SPINK1 SPINK4 SPINT2 SPON1 SPON2 SPP1 SSC4D TCL1A TCN2 TFF1 TFF2 TFF3 TFRC TGFA TGFB1 TGFBR2 THBD THOP1 TIMP1 TIMP4 TINAGL1 TNFRSF10A TNFRSF10B TNFRSF11A TNFRSF11B TNFRSF12A TNFRSF13B TNFRSF14 TNFRSF19 TNFRSF1A TNFRSF1B TNFRSF6B TNFSF10 TNFSF11 TNFSF13 TNXB TREM2 TXNDC5 VCAM1 VCAN VSIG4 VWC2 VWF WFDC2 WFIKKN1 WNT9A XG
Column: ALZ-21-e14601-s001.xlsx-supplemental_table_S5-Table_S5_All_signifcant_proteins_associated_with_RetiPhenoAge_scores

Paper: PMC11881618
